Paper: PMC7174595
Source: Rummagene, which extracts columns of genes from supplementary tables. Genes are given as human symbols even where the study used another organism, and not in the table's order.

Column: fnmol-13-00058.nxml--Receptors
Caption: and biological and pathological functions in the central nervous system (CNS) are summarized in **Table 1**  Signaling mechanism, G-protein-coupled lysophospholipids receptors, and their identified physiological and pathological functionsLPARsLPA1LPA2LPA3LPA4LPA5LPA6S1PRsS1P1S1P2S1P3S1P4S1P5
Genes (10): S1PR1 LPAR2 LPAR4 LPAR3 S1PR2 S1PR4 LPAR5 LPAR1 S1PR5 S1PR3
